Gene lists read by software from the paper's tables and supplementary files (Rummagene). Names were converted to human gene symbols, whatever the organism studied; row order is not kept.

Genes (955): A2M, ABCD2, ABCG1, ACOT7, ACP5, ACTB, ACTG1, ACTR3, ACTR3B, ADAM19, ADAT2, ADCY3, ADD3, ADGRE5, ADGRG1, ADGRG5, ADIPOR2, ADRB1, ADTRP, AFAP1L2, AFG2B, AGTPBP1, AHNAK, AK2, AKAP5, AKIRIN1, AMD1, AMZ2, ANKLE2, ANKRD11, ANKRD23, ANKRD28, ANKRD39, ANKRD44, ANKRD55, AP1S2, AP3S1, APOBEC2, APOBEC3B, APOBEC3D, APOBEC3F, ARHGAP9, ARHGEF3, ARID5A, ARID5B, ARL4C, ARPC5L, ARRDC2, ASB2, ATAD2B, ATF3, ATF7IP, ATF7IP2, ATP5F1D, ATP6V1A, ATP8B4, ATXN1L, ATXN2L, B3GALT2, BABAM2, BAD, BBIP1, BBS2, BCAS4, BCL2L11, BECN1, BET1, BIN2, BLVRA, BNIP3, BRD2, BRIP1, BRMS1L, BRWD1, BST2, BTF3, BTG1, BTG2, BTG3, C10orf143, C11orf21, C12orf57, C16orf54, C1orf162, C1orf56, C2orf15, CACNA2D4, CAMK1, CANT1, CAP1, CAPG, CAPN15, CARS2, CBFB, CBX5, CC2D2A, CCDC138, CCDC141, CCDC157, CCDC30, CCDC85C, CCL20, CCL22, CCL3, CCL3L1, CCL3L3, CCL4, CCL4L1, CCM2, CCND2, CCNG2, CCR10, CCR6, CCR7, CD101, CD160, CD2, CD200, CD27, CD38, CD3D, CD3G, CD40LG, CD47, CD55, CD58, CD6, CD63, CD69, CD7, CD74, CD82, CD83, CD86, CD9, CD96, CDC42SE2, CDC45, CDKL3, CDKN1A, CEBPD, CEMIP2, CENPN, CENPQ, CEP131, CEP55, CHCHD10, CHIC2, CHKA, CHMP2A, CIAO3, CIITA, CIMAP2, CKAP2, CKS2, CLIC1, CLIC3, CLK1, CLNK, CLPTM1, CLSTN3, CMC2, CMPK2, CMTM3, CMTM6, CNIH1, CNN2, CNTD1, COL5A3, COL6A2, COL9A2, COLQ, COPG2, COPS3, COPZ1, COQ8B, COTL1, COX7B, COX8A, CPNE2, CPNE7, CPNE8, CRADD, CRAMP1, CREM, CRK, CRTC2, CSF1, CSNK1A1, CSRNP1, CSTF3, CTLA4, CTSD, CTSH, CX3CR1, CXCL10, CXCL13, CXCR3, CXCR6, CXXC1, CYRIA, CYRIB, CYSTM1, DAPK2, DCDC2B, DCTN6, DDIT4, DDOST, DDX24, DDX39B, DENND11, DENND1B, DENND4B, DKK3, DLGAP5, DNAAF2, DNAH8, DNAJA1, DNAJC1, DNAJC11, DPEP2, DPP4, DUSP1, DUSP10, DUSP2, DUSP4, DUSP5, DYNLT4, DYRK1A, EDARADD, EEF1G, EFHD2, EGFL8, EGR1, EGR2, EIF4A3, EIF4EBP1, EIF5AL1, ELF1, ELOVL4, ELP4, EML4, EMP3, ENO4, ENOSF1, ENTPD1, EPAS1, ERAL1, ERP27, ETV1, ETV3, ETV7, EXOC5, EZR, FAAH2, FABP5, FAM107B, FAM110A, FAM120B, FAM174B, FAM3C, FAM50A, FARP2, FASLG, FBXL17, FBXL6, FCRL3, FECH, FGFBP2, FLNA, FNBP1, FOS, FOSB, FOXJ3, FOXK1, FOXO1, FTH1, FTL, FUT8, FXYD7, FYB1, GABARAPL1, GADD45B, GALM, GALNT2, GALNT6, GAPDH, GBP2, GCG, GCHFR, GFM2, GFPT2, GIMAP1, GIMAP1-GIMAP5, GIMAP4, GIMAP7, GLIPR1, GMDS, GMPPB, GMPR2, GNA15, GNAS, GNB1, GNB2, GNLY, GNPTAB, GOLIM4, GPBP1, GPR107, GPR15, GPR171, GPR174, GPR183, GPR25, GPR35, GRAMD1A, GSTCD, GSTP1, GTF2I, GZMB, GZMH, GZMK, H1-3, H2AC20, H2AJ, H2AX, H2AZ2, H3C6, H3C7, HADHA, HAPLN3, HAVCR2, HCST, HDAC4, HERC5, HLA-A, HLA-DPA1, HLA-DQA2, HLA-DQB1, HLA-DQB2, HLA-DRA, HLA-DRB1, HLA-DRB5, HLA-F, HLA-G, HMGCS1, HMGN1, HNRNPA2B1, HNRNPC, HNRNPDL, HNRNPK, HNRNPLL, HSP90AA1, HSPA12A, HSPA1A, HSPA1B, HSPA1L, HSPA5, HSPH1, HYCC1, ICA1, ICAM1, ICAM2, ICOS, ID2, ID3, IDH2, IDS, IER2, IER5, IFI16, IFI44L, IFIT3, IFNAR2, IFNG, IFNGR1, IKZF2, IL10RA, IL18R1, IL18RAP, IL21, IL21R, IL23R, IL2RA, IL2RB, IL4I1, IL6ST, IL7R, IMPDH1, INPP4B, INPPL1, INSL3, INTS5, IPMK, IQSEC1, IRF4, ITGA1, ITGA5, ITGA6, ITGAE, ITGAM, ITGB1, ITGB2, ITIH4, ITK, ITM2A, ITM2B, ITM2C, IVNS1ABP, JAG2, JAK3, JAML, JUN, JUNB, JUND, KCNAB1, KCNK5, KCTD18, KDM2A, KDM5B, KIF2C, KIF5B, KIR2DL4, KIR2DS4, KIR3DL1, KIR3DL2, KLF2, KLF3, KLHL21, KLHL24, KLRB1, KLRC2, KLRC3, KLRC4, KLRF1, KLRG1, KMT5A, KRR1, KRT81, KRT86, L3MBTL3, LAG3, LAIR1, LAIR2, LAMB1, LAP3, LARGE2, LAT2, LAYN, LCP1, LCP2, LDHA, LDLRAD4, LDLRAP1, LGR6, LIME1, LIMK1, LITAF, LPIN1, LPIN2, LRRC69, LRWD1, LSS, LTB, LY6E, LY9, LYAR, LYPLA1, LYPLAL1, LYSMD2, LYSMD4, LYST, MAFF, MANEA, MAPKAPK3, MARS2, MCF2L2, MCFD2, MCL1, MCPH1, MCTP1, MDFIC, MED13L, MEF2D, MEGF11, METRNL, METTL26, MFSD11, MICOS13, MMACHC, MMD, MMEL1, MNMIP1, MPND, MRI1, MRPS27, MS4A6A, MSANTD2, MSC, MTERF1, MTF2, MTUS1, MVB12B, MX1, MXD3, MYADM, MYBL1, MYC, MYL12B, MYL6, MYO1E, MYO7A, NAMPT, NAXD, NBL1, NBPF15, NCAM1, NCBP2AS2, NCF4, NCR1, NDFIP1, NDFIP2, NDUFA9, NDUFS8, NEBL, NEDD8, NEDD9, NFKBIA, NFKBIB, NFKBID, NFKBIZ, NKX3-1, NOL6, NOP53, NOS3, NOSIP, NPAS2, NR1D1, NR4A1, NR4A2, NR4A3, NSG1, NT5E, NTRK1, NUDT14, NUP153, NUP160, OAS3, OASL, OGDH, OR51B6, ORMDL2, OXNAD1, OXSR1, P2RY10, P4HB, PA2G4, PABPC1, PABPC3, PAF1, PAG1, PAIP2B, PAK1IP1, PAM, PAN3, PAOX, PAPOLA, PARK7, PARP8, PARPBP, PATJ, PCBP1, PCNX4, PDCD1, PDCL3, PDE3B, PDE4A, PDE4D, PDE4DIP, PDE7A, PDGFA, PEAK3, PELO, PER1, PERP, PFKFB3, PFN1, PGM2, PHEX, PHF20, PHLDA1, PHLPP2, PHOSPHO1, PHOSPHO2, PHTF1, PI16, PIH1D1, PIK3C3, PIM1, PIM3, PLAC8, PLD3, PLEC, PLEK, PLEKHG2, PLEKHG3, PLEKHO1, PLK3, PLP2, PLPP1, PLSCR1, PLXDC1, PNRC1, POLR1D, POLR2C, POTEE, PPIP5K2, PPM1G, PPP1CB, PPP1R10, PPP1R15A, PPP1R15B, PPP1R16B, PPP1R18, PPP2CA, PPT2, PRDM1, PRELID1, PREP, PRG4, PRKAG1, PRKCE, PRKCH, PRR29, PRR7, PRRC2A, PSAT1, PSMA1, PSMA3, PSMD2, PSMD5, PSMD8, PSTPIP1, PTBP1, PTGDR, PTGER2, PTGER4, PTGIS, PTMS, PTPN13, PTPN14, PTPN22, PTPN7, PTPRN2, PTTG1, PTTG2, PVALB, PVRIG, PXN, PZP, QRICH1, QSOX1, QTGAL, RAB29, RAB35, RAD23B, RANBP2, RAP1GAP2, RAPGEF6, RASA3, RASAL3, RASD1, RASGEF1B, RASGRP2, RBBP6, RBKS, RBM39, RBPJ, REC8, REEP3, REL, RET, RGCC, RGS1, RGS16, RGS2, RHOA, RHOC, RHOH, RHOU, RIN3, RIPK3, RIPOR2, RNF10, RNF111, RNF126, RNF149, RNF187, RNF2, RNF20, ROGDI, RORA, RPL10, RPL13, RPL13A, RPL14, RPL18, RPL19, RPL22, RPL23A, RPL27A, RPL29, RPL3, RPL30, RPL31, RPL32, RPL34, RPL35, RPL36, RPL37A, RPL39, RPL7A, RPL8, RPLP2, RPP40, RPS10, RPS10-NUDT3, RPS14, RPS16, RPS18, RPS20, RPS21, RPS23, RPS24, RPS25, RPS27A, RPS29, RPS3, RPS3A, RPS4X, RPS6, RPS8, RPS9, RPUSD1, RRAS2, RSAD2, RSBN1L, RTCB, RTKN2, RTL10, RUNX2, S100A11, S100A6, S100PBP, S1PR1, S1PR4, S1PR5, SAMD3, SAMD4B, SAMSN1, SARDH, SATB1, SCAMP3, SCO2, SDC4, SDF4, SEC62, SEL1L3, SELL, SERINC1, SERTAD1, SESN1, SETD5, SFMBT2, SGPL1, SH2D2A, SHOC1, SIK1, SKIL, SLA, SLAMF1, SLAMF7, SLC16A4, SLC1A5, SLC25A36, SLC27A2, SLC2A14, SLC2A3, SLC35A2, SLC35A3, SLC4A10, SLC5A6, SLC7A5, SLFN12, SMAD3, SMG6, SMTNL1, SMYD4, SNX21, SNX9, SOCS1, SORL1, SPART, SPATA2L, SPATA6, SPATS2, SRGAP3, SRGN, SRP14, SRRM1, SRSF2, SRSF3, SRSF7, SSBP3, SSBP4, SSH3, STAM, STAT4, STK16, STK17B, STK38, SURF4, SUSD6, SVIP, SYNE1, SYT11, SYTL1, TAF1C, TANK, TARS1, TATDN3, TBC1D31, TBC1D4, TBCD, TBL1XR1, TC2N, TCAF2, TCF7, TENT5C, TERF2IP, TESC, TFAP2E, TFRC, TGFBR3, THTPA, TIGD1, TIGD6, TIGIT, TLE1, TLE5, TLK1, TLN1, TMED8, TMEM128, TMEM41B, TMEM63A, TMEM71, TMIGD2, TMSB4X, TNF, TNFAIP3, TNFRSF18, TNFRSF1B, TNFRSF9, TNFSF13B, TNFSF14, TNFSF8, TNFSF9, TNKS2, TNS3, TOMM7, TOR1A, TOX, TOX2, TPI1, TPM4, TPST2, TPT1, TRAF1, TRAF3IP3, TRAM1, TRAPPC2L, TRAT1, TRIM2, TSPAN14, TSPAN32, TTC16, TTC39C, TTLL4, TUBA1C, TXLNB, TXLNG, TXNDC15, TXNDC17, TXNIP, TYMP, TYW3, UBA52, UBASH3A, UBASH3B, UBB, UBE2J1, UBE2S, UBE2Z, UBL5, UBXN8, UPF2, UROS, USB1, USP34, USP36, USP4, VCAM1, VCL, VCP, VDR, VMP1, VWDE, WDR1, WDR38, WDR83, WHRN, WIPF1, WSB1, WWTR1, XBP1, XCL1, XYLT1, YBX1, YIPF3, YPEL5, YWHAE, YWHAH, ZAP70, ZC3H12A, ZC3H12D, ZDHHC7, ZFP36, ZFP36L2, ZGPAT, ZKSCAN7, ZNF197, ZNF208, ZNF331, ZNF365, ZNF594, ZNF611, ZNF683, ZNF738, ZNF766, ZNF770, ZNF827, ZNHIT1, ZNRF1, ZRSR2
Column: Table_1.xlsx-Supplementary_Table_2-Gene
Caption: were downloaded from the Gene Expression Omnibus (GEO accessions GSE98638, GSE108989, and GSE99254, respectively) (**Supplementary Table 1**)  Click here for additional data file

Genes (375): A2M, ABCB1, ABCD1, ABHD15, ABHD16B, ACER3, ACP6, ADAM12, ADIPOR2, ADRB2, AKAP9, ALOX5AP, AMIGO2, ANKRD23, APBB3, APOL3, ARL14EP, ARL4C, ARPC5L, ASB16, ASPH, ATF7IP2, ATP10D, B3GALT2, B3GLCT, B3GNT8, B4GALT1, BBIP1, BET1, BLK, BMAL1, BTG1, C1QTNF6, C2orf15, C8orf44-SGK3, CA2, CACNA2D4, CAMK4, CAMKK1, CAPN12, CARD11, CC2D2A, CCDC102A, CCDC30, CCL20, CCR1, CCR2, CCR5, CCR6, CCSAP, CD160, CD2AP, CD48, CD55, CD69, CD9, CD96, CDCA4, CEBPD, CENPK, CENPQ, CERK, CFH, CHD7, CLIP4, COLQ, COQ2, CPNE2, CPNE7, CRACR2A, CRK, CSNK1G2, CTSH, CXCL16, CXCR4, CXCR6, CXXC1, CXXC5, CYB5A, CYTH3, DAB1, DBN1, DDIT4, DKK3, DNAAF2, DNAH1, DPP4, DRC9, DSE, DUSP1, DUSP2, DYNLT3, EAF1, EEF1AKMT3, ELL, ELOVL4, ELOVL6, EML5, EOMES, ERN1, FAHD2B, FAM169A, FAR1, FBP1, FBXL22, FBXO4, FEZ1, FHIP1B, FHIP2B, FICD, FKBP11, FKBP14, FKBP2, FLT3LG, FLT4, FOS, FOSB, FOSL2, FSBP, FSD1, GALC, GALNT10, GALNT3, GALNT4, GDPD1, GMPR2, GNL3L, GPR171, GPR35, GPR65, GSTCD, GTF2F1, GTF3C1, GTF3C4, GYG1, GZMA, GZMK, H2BC21, HACL1, HELZ, HIPK3, HOPX, HYCC1, IFNGR1, IFT140, IL15, IL17RE, IL18R1, IL18RAP, IL23R, IL4I1, IL7R, INTS5, IPMK, IRF2BP1, IRF8, ITPRIP, JAG2, JAML, JRKL, JUN, JUNB, JUND, KCNAB3, KCTD18, KCTD6, KIF5C, KLRB1, KLRC1, KLRG1, LAG3, LAIR1, LCP1, LIMK1, LIN7B, LMOD3, LONRF3, LPAR5, LRRC1, LRWD1, LST1, LTK, LY9, LYAR, LYSMD2, LYSMD4, MAFF, MANEA, MAP2K6, MATN2, ME1, MECR, MED11, MEGF11, METTL1, METTL21A, METTL24, MGAT4A, MID2, MIGA2, MLEC, MMD, MNMIP1, MOCS3, MPND, MPZL2, MPZL3, MSANTD2, MTHFD1L, MVB12B, MYBL1, MYO1D, NBPF3, NCAM1, NCR3, NDUFS8, NEK7, NEO1, NFKBID, NOD1, NOL6, NR1D1, NR4A2, NRIP1, NSG1, NT5DC3, NUDT17, ODF2L, OSTF1, P2RY14, P4HA2, PAOX, PAQR4, PARP8, PATJ, PDCD4, PDE4D, PDK3, PEAK1, PELI2, PERP, PHACTR2, PHLPP2, PIK3AP1, PILRB, PIM1, PIP4K2A, PLAC8, PLCB1, PLD1, PLEKHG5, PLEKHH2, PLP2, PLXND1, POC1B-GALNT4, POLR2C, PRF1, PRMT2IP, PROCR, PRR5, PRR5-ARHGAP8, PRR7, PRSS35, PSMD2, PSTK, PTCH1, PTGER2, PTPN4, PZP, QTMAN, RAB18, RAB6B, RABL2A, RANGAP1, RAPGEF2, RARG, RASD1, RASGRF2, RBM27, RELB, RETREG1, RGS16, RGS2, RGS3, RIC8B, RNF43, ROBO3, RORA, RORC, RRAS2, RUNX2, S100A6, S1PR5, SAMD4B, SATB1, SCART1, SCRN1, SESN1, SGK3, SHMT1, SIPA1, SIPA1L2, SLC15A4, SLC17A3, SLC35A3, SLC44A1, SLC4A10, SLC5A6, SLC7A5, SLC7A8, SNX21, SPAG17, SPATA2L, SPOCK2, SPON1, SPRED2, SPRY1, SPRYD4, SPTBN5, STAT4, STK3, SVIP, SYCP2, SYTL2, TARP, TBC1D31, TC2N, TEC, TGFBRAP1, THBS1, THEM5, THRA, TLE1, TMEM101, TMEM117, TMEM128, TMEM273, TMEM71, TMIGD2, TNFSF13B, TNFSF14, TP53BP2, TP53I11, TPBG, TPRKB, TSPAN15, TSPOAP1, TSTD3P, TXK, TYROBP, UAP1, UGDH, ULBP3, ULK1, UNC93B1, USP13, VARS1, VWDE, WDR24, WDR86, WWTR1, YWHAH, ZBTB16, ZNF208, ZNF22, ZNF232, ZNF30, ZNF300, ZNF367, ZNF577, ZNF599, ZNF738, ZNF76, ZSWIM1, ZSWIM7
Column: Table_1.xlsx-Supplementary_Table_3-Gene
Caption: were downloaded from the Gene Expression Omnibus (GEO accessions GSE98638, GSE108989, and GSE99254, respectively) (**Supplementary Table 1**)  Click here for additional data file

Paper: PMC7413026
